Paper: PMC12153128 (part 3 of 9)
Gene lists read by software from the paper's tables and supplementary files (Rummagene). Names were converted to human gene symbols, whatever the organism studied; row order is not kept.

Column: 10020_2025_1266_MOESM4_ESM.xlsx-cluster5-genes_no_LOC
Genes (590): CHCHD4, SNRPD2, ATP5MC2, TALDO1, LAMTOR5, BTF3L4, AUH, POPDC3, EIF1AX, CRIPT, STOM, ETHE1, UQCRB, NDUFS7, SRXN1, GRAMD2B, CHPT1, SLC48A1, ISCA1, NDUFS2, RAB11A, UBXN1, RRAS, ISCU, POMP, PSMA2, CDV3, SUCLG2, PPP2R1A, KLB, PRG4, REXO2, CTSZ, DLST, RBX1, VTI1B, ACSS1, NDUFB4, CRYZ, IL20RA, UQCRC1, RXRG, UCP1, GRPEL1, HSD17B4, TTPA, RPS28, ITPK1, COQ7, COQ5, MCEE, NDUFB9, GPX4, MACROD1, NDUFB6, COMMD6, PGPEP1, PTRHD1, TMEM256, LPIN1, SDHB, RPL39, SGK2, MAF1, CCDC69, PARK7, NDUFB8, CKS1B, CCDC107, HEBP2, BLVRA, ECH1, EIF3K, OXA1L, HADHA, TPRG1L, ATP5F1E, BCAM, NUDT8, DHRS7, ATP5ME, MECR, NDUFA7, RGCC, DCTN2, ATP5MC1, GLRX2, COX8A, RTN4, PCCB, PFKFB4, RPL17, MT-ND4, VDAC3, CCDC112, ATP5MC3, AHCYL1, TIMM17A, ENO1, FGL1, MDH1, PPM1M, VEGFB, RPL21, ATP5PO, OR8S1, ATP5PB, ETFB, PDXK, MTHFS, SEPHS2, DESI2, APIP, TUFM, SLC7A8, RPL27A, ELOVL6, GHITM, GPAT4, TXN2, SORBS1, ST13, ATP5MG, MT-ATP6, UBE2F, HIGD2A, MPST, EIF4B, TMEM126A, GTF2A2, AGPAT2, ID1, ACOT9, ATP5MF, NAA10, FHL1, FMO3, FABP5, FAU, BSCL2, NDUFV1, UQCRQ, ACSL4, RPS23, NDUFA2, ECHDC2, VAT1, RPL37A, AK3, HADHB, MPP1, ADK, GABARAP, ACBD5, HSPB8, CIAO2A, PGD, NAMPT, CHCHD2, PCCA, PNPLA2, NDUFV3, COX7A2L, GPI, AQP7, MAP7D3, TRAPPC2L, GPM6B, MSRB1, CIDEA, ALDH6A1, MT-ATP8, COQ9, TBCA, MT-ND5, DNAJC7, HSPB1, LDHB, CAT, PTP4A2, TIMM10, PSMC3, RPIA, MKKS, CDK8, LIPE, CHCHD3, GNG2, SOD2, AAMDC, PLIN2, ETFA, NPM1, UBE2B, C1QBP, HAGH, CDPF1, CSTB, CLPP, FTH1, NFIA, DIXDC1, GOT2, HADH, PSMC6, NDUFB3, ACADS, KRCC1, ACADL, RPL14, FH, NFU1, ASCC1, BNIP3L, NDUFS5, ECI2, ZSWIM7, PRKG1, ECI1, WASHC3, APCDD1, POLDIP2, PHYH, THEM4, ATP5F1C, DNAJC2, POSTN, SIK1, TPT1, FAM229B, EIF3F, SDHD, STX12, FABP3, ZDHHC2, COXFA4, RACK1, ATP5PD, PYGL, ADRB3, SNRPG, PHPT1, SDHA, HSDL2, BNIP3, MCTS1, TCF21, CEBPZOS, LYRM2, GAPDH, ATP6V0B, CCT7, NME4, NCOA4, AMACR, PITPNA, MGST3, TBC1D20, ACSM1, FITM2, ADIRF, FAM162A, INSIG1, UQCRC2, ATP5IF1, RAN, TMEM14C, HIBADH, COX6B1, COX7A2, HMGCL, PLIN1, CIAO2B, CFL2, SCP2, SUCLG1, NTRK2, LRPPRC, TOMM20, EIF2S3, PPARG, SLC25A19, EEF1A1, PPP1R1A, ALDOA, NDUFB2, ROMO1, EEF1B2, SLIRP, ZFAND5, MT-ND2, AIRE, CYC1, PDHB, ACADVL, TGM2, GFPT2, HMOX1, NNT, EIF1, AIFM2, DIO2, COA5, PC, PPP1R14B, PTEN, SSU72, EIF4EBP1, AGPAT3, CYB5A, ATPAF1, COX5B, AKR1A1, FABP4, NDUFA1, GRHPR, YBX1, CCDC167, EIF3M, SESN1, EIF3G, AOX1, CMPK1, VIM, COPS3, NDUFA13, PDK4, CPN2, AIMP1, SDHAF2, RIDA, NIPSNAP2, ACAA2, CHCHD5, GK, GOT1, TSACC, NDUFC2, CDC123, NDUFA12, TCP1, SLCO3A1, DLC1, PFDN2, UBE2M, TFPI2, MTCH2, UQCRH, YBX3, COX6A1, DDT, ATP5MK, PSMB1, MGST1, GLUL, MAP1LC3A, POLE4, MIF, PIN1, MFF, PPP1R1B, PSPH, RDH16, NDUFB5, EEF2KMT, COL4A1, PSMD8, ADIPOR2, PARVA, NEIL2, HSPD1, NDUFAB1, DNAJC19, HTATIP2, OXCT1, TACC1, COPS8, RABAC1, EPHX2, ADIG, AMDHD2, TIMM23, CISD3, MPC2, NR1H3, CAVIN2, FIS1, ABHD11, ABHD5, USP40, ETFRF1, BCKDHB, PEDS1, NDUFB7, IDH3A, CMC1, NDUFS4, HSD17B10, TMEM147, CCNG1, AIFM1, SMARCA5, ANXA6, PDHX, DHRS4, NDUFS1, POLR2I, MYL6, RARRES2, DDIT4, NDUFB1, SMARCD3, RAB1B, SMIM20, LAMTOR2, DUT, PEA15, CCT2, SDHC, PTGES2, PROCR, MYBPC2, FOXO1, STOML2, GSTM3, NDUFB11, MDH2, TRARG1, SRA1, ISOC1, NDUFA3, OAZ1, PICALM, SDS, DUSP23, NACA, MICOS10, CORO7, COX7B, COQ8A, GRB10, AVPI1, UQCR11, NDUFA5, ERICH4, BOLA3, EMC3, EEF1D, NAA20, HCCS, IGF1, LAP3, CSRP2, LGALS1, NDUFA6, ATP6V0D1, DLD, CDKN1C, WDR45, SH3GL1, GPD1, GALK1, NDUFA8, VDAC1, UGP2, ADIPOQ, ASGR1, BRI3, PDE3B, NIPSNAP3A, NDUFS8, ARPC3, ATP5F1B, RPL27, TMEM25, HP, PCK2, KARS1, COPS9, ENY2, TSC22D3, MT-ND4L, VDAC2, LAMB1, SKIC8, DMAC2L, SLC3A2, TSKS, SAMM50, ACSF2, SCPEP1, CRAT, SERF2, NDUFC1, PLOD2, COX4I1, PSMG2, ATP5F1D, ACSL1, LSM8, ODC1, GPX3, GPD2, IMPA2, NDUFV2, YPEL3, PGK1, IMMT, COX7A1, ACSM2B, TPI1, LRRC47, ALDH2, MOSPD1, UBXN6, ACOX2, ATP5F1A, F2RL2, SLC25A3, ATP5PF, DCAF8, HSPA9, ME1, LPL, FAH, FTL, DNAJA3, ACO2, UQCR10, MTFR1, MAP1LC3B, IDH3B, CCT3, TMEM120A, SLC25A4, CYCS, IDH3G, FKBP5, GHR, PLAAT3, SLC27A6, ETFDH, SMIM26, PRELID3B, UBAC1, UBL5, ACAT1, CISD1, ALDH9A1, GCAT, COX5A, FUNDC2, CCT6A, CS, FXR1, ALAD, OAF, BTF3, AK2, ACYP2, CIDEC, HINT2, UCP2, NIT1, NAA50, NONO, COA6, EHHADH, CMBL, C7, COX17, PLSCR4, LARP6, TMEM135, UBE2D4, CHCHD10, MT-ND1, NUDT4, USF2, NDUFS3, TOMM5, TSPO, CD36, SULT1A1, MT-ND3, PHOSPHO2, SETD7, ECHS1, MIF4GD, PRKAR2B

Column: 10020_2025_1266_MOESM5_ESM.xlsx-cluster0-gene
Genes (144): NPDC1, FZD4, DPP4, KLF2, TMEM123, CAV2, BMPR2, CLEC14A, CCDC85B, SQOR, AKAP12, EGFL7, RASIP1, ID3, PTPRB, PDGFB, HEG1, PPFIBP1, ADRB1, CRYBG3, TAGLN2, ADGRL4, RGCC, CD34, TAMALIN, LDB2, TNFSF10, USHBP1, ADGRF5, H2AZ1, CLEC1A, FOXF1, MSN, HECW2, PCDH17, CYYR1, SH3GLB1, EPB41L2, ENG, ROBO4, PALMD, TMEM100, IFITM3, CARHSP1, ITM2B, LIMS2, CALCRL, GASK1B, PLVAP, NRP1, ETS1, CXCL16, ILDR2, TJP1, FAM110D, SLC3A2, ADGRL2, EMP1, PTPRG, CD9, ID1, CD47, AFF3, THSD1, CDKN1A, TEK, S1PR1, HSPA12B, CDH5, PSMB9, DTNBP1, CALM1, GYPC, LAPTM5, MVB12A, JCAD, LMO2, ADGRE5, GNG11, CEMIP2, THBD, PLK2, EMCN, TCF4, ITGA1, TM4SF1, TM4SF18, TMOD3, LPAR6, RAMP2, GNAI2, ARHGAP29, ITGA4, CAV1, AHR, RASAL2, SLCO2A1, ERG, TBX3, MMRN2, KTN1, EDNRB, PTPRM, LAYN, LYVE1, MYZAP, EPAS1, ELK3, TMSB4X, LIFR, TMCC3, SPTBN1, APP, RIPOR1, CNN3, ARRB1, TACC1, EMP2, KDR, ARHGEF12, RDX, DOCK9, TXNIP, PECAM1, HPGD, SPARCL1, GARRE1, KIAA1217, TIMP4, GPIHBP1, ESM1, RBP1, ACVRL1, PRKCH, CALCOCO2, ECSCR, CD59, IL6ST, CLEC3B, JUP, SCARF1, SELENOP, B2M, SOX17

Column: 10020_2025_1266_MOESM5_ESM.xlsx-cluster0-genes_no_LOC
Genes (153): CCDC85B, AHR, MMRN2, ECSCR, TEK, MSN, ITGA4, EGFL7, GYPC, EMP2, PCDH17, CLEC14A, SOX17, RDX, LPAR6, CDH5, RASAL2, APP, CD36, ARHGAP29, PDGFB, ARHGEF12, ILDR2, ADGRL2, EMP1, TMSB4X, LDB2, AKAP12, CD46, LAPTM5, CLEC3B, ERG, TCF4, LYVE1, HECW2, GPIHBP1, BMPR2, RASIP1, LAYN, RBP1, KLF2, TNFSF10, HPGD, PRKCH, H2AZ1, TAGLN2, B2M, GBP2, YBX3, ESM1, SELENOP, PTPRG, TMEM100, JUP, ITGA1, NRP1, EMCN, CRYBG3, PALMD, SPTBN1, PLVAP, CXCL16, RIPOR1, PLK2, EPAS1, ADGRE5, CYYR1, IL6ST, RGCC, THBD, CALCOCO2, CD34, EPB41L2, TXNIP, LMO2, MYZAP, APOA1, MAL, MVB12A, CAV1, ID3, LIMS2, TM4SF1, ETS1, SH3GLB1, CNN3, TMCC3, TIMP4, TM4SF18, PALM2AKAP2, SCARF1, CD47, DPP4, SQOR, KDR, PPFIBP1, PSMB9, KTN1, CD59, ARRB1, ELK3, DOCK9, CALCRL, CD9, GNG11, TMOD3, SPARCL1, SLC3A2, TAMALIN, CALM1, CLEC2B, IFITM3, TACC1, TBX3, LIFR, DTNBP1, RAMP2, ACVRL1, TMEM123, HSPA12B, CARHSP1, FAM110D, THSD1, ENG, AFF3, GARRE1, SLCO2A1, FOXF1, CDKN1A, GNAI2, CEMIP2, PTPRB, ADGRF5, CLEC1A, JCAD, S1PR1, NPDC1, ROBO4, FZD4, USHBP1, ITM2B, CAV2, ADRB1, TJP1, PTPRM, EDNRB, IFITM1, ID1, ADGRL4, GASK1B, KIAA1217, PECAM1, HEG1

Column: 10020_2025_1266_MOESM5_ESM.xlsx-cluster1-gene; 10020_2025_1266_MOESM5_ESM.xlsx-cluster1-genes_no_LOC
Genes (59): TMEM47, MYH10, FSTL1, TGFBI, FLRT2, SDC2, FGF18, BGN, PLAC9, APOE, NDNF, TGFBR3, COL3A1, ELN, LGALS1, JUNB, NET1, COL4A1, VIM, MEDAG, DCN, CNN1, WFDC1, F2RL2, SEMA3C, MFAP2, ABI3BP, REXO2, MYBPC2, F2R, ADAMTS1, COL6A1, PDGFRA, COL1A1, EMP3, COL5A2, ENAH, FILIP1L, ANXA6, CALD1, CD44, TAGLN, PMEPA1, LPP, SERPINE2, MGP, EVA1B, NES, PID1, IGF2, TNC, COL12A1, ROBO2, ANGPTL1, ACTA2, IER3, TNFRSF12A, MXRA7, THBS1

Column: 10020_2025_1266_MOESM5_ESM.xlsx-cluster2-gene
Genes (275): SLC1A1, ID2, AGER, COL4A3, MAL2, FERMT2, MAGI1, PHACTR1, FLNA, MME, ARHGEF26, APLP2, DSG2, CRYL1, RALBP1, TSTD1, ANXA3, NEDD4L, ANKRD29, NDFIP2, WWC2, LAMA3, PRR15L, BLVRB, SPOCK2, ANO1, GATA6, MGST1, PCYOX1, ALCAM, HSD17B13, LGMN, ADAM10, SLC25A24, SYPL1, DSTN, SPTBN1, REEP5, CAV2, RTKN2, CDH1, LIMCH1, CALM2, SMC6, KIF1C, F11R, TST, NPNT, MBOAT1, ADM, AOX1, ANXA2, STX7, SECISBP2L, CADM1, CAT, SERPINE1, PDLIM2, CTTNBP2NL, EPB41L1, EZR, MARVELD2, RAB25, GSTA1, AGRN, FHL2, MAGI3, CGN, GJA1, EDIL3, FAM234A, VAMP8, PDPN, TSPAN15, EPS8L1, PON2, PPP1CB, IRX1, GPRC5A, PTTG1IP, OSBPL3, EIF2AK4, CD59, SELENBP1, PHACTR2, PMP22, TNS3, ALDH1A1, PLS3, PRDX6, PARD6B, BMPR1A, FZD2, CCN1, SOD1, CTNNA1, SCNN1B, COL4A4, PRSS8, ITGB4, PALS1, TMEM64, MYL6, WFDC2, MYH14, FRMD3, MPZL2, BCAM, SEMA3B, ATP11A, NFYC, PSAP, S100A10, CMBL, ANXA1, SMAP1, USP4, PPP1R9A, ADIPOR2, DPEP1, FGFR1, ATP13A3, TPPP3, PTGR1, HSD17B11, PRDX5, DMD, CAPNS1, EMP2, DIAPH1, FDX1, KRT18, POR, TP53BP2, TNS1, NKX2-1, KLF5, CAV1, WNK1, TMEM238, KRTCAP3, PHLDB2, MYO9A, SLC34A2, RHOBTB3, CLTB, CLDN18, LAMA5, BACE2, INHA, PHLDA1, SMIM5, CXADR, MYOF, TMEM59, IDH1, GOLGA4, CLDN7, UTRN, ID4, EPCAM, MT-ND4, BICD1, NPEPPS, TEAD1, NFE2L1, DSC2, MINDY2, KRT7, F2RL2, PTPRF, MIF, PERP, ITGB6, CUX1, OSGIN2, PI4KA, NFE2L2, FADS3, SEMA6D, PRKCZ, SGMS2, DSP, GLRX5, TGFB2, SCEL, NOXO1, CLIC5, SFTA2, PLEKHB1, PLA2R1, MBTPS1, GSTT2B, MATN4, PRRG4, CYB5A, AQP5, NEBL, S100A11, CD9, TLCD1, CYSTM1, TXN, NTAQ1, HOPX, CAVIN2, PRSS22, B3GNT8, RAB21, NECTIN3, CBY1, PAWR, EPHX1, CTSH, SELENOW, APBB2, CGNL1, ASAH1, DDX47, S100A2, LGALS3, TWSG1, FOXA2, CC2D1B, ATXN2, KRT8, ALDH2, LMO7, BSG, AHNAK, MACF1, TM7SF2, PRSS35, CD164, PPL, STXBP2, KPNA3, LRRC1, SPINT2, LAMB3, NBEAL1, NDRG2, ALAS1, LOXL3, GPM6A, SLC26A2, DTNA, CAPN2, N4BP2L1, SNX4, RAB11FIP2, VEGFA, PLCE1, TACSTD2, TMOD1, ITGB1, LRRFIP1, TSPAN13, LPIN2, EPB41L5, SEMA3E, TMEM65, TMEM125, GSK3B, ZKSCAN1, EXO5, YPEL3, FLRT3, SAMD12, SUN1, SYNE2, MDH1, PTPRE, CCDC6, OCLN

Column: 10020_2025_1266_MOESM5_ESM.xlsx-cluster2-genes_no_LOC
Genes (287): PSAP, EIF2AK4, PRRG4, MDH1, IDH1, PCYOX1, SMIM5, CAT, MATN4, F11R, TMT1A, TSPAN13, PHLDB2, BMPR1A, ALAS1, ADIPOR2, ID4, NPEPPS, PLA2R1, SOD1, FRMD3, NEDD4L, COL4A3, GATA6, AGER, NFE2L2, EPS8L1, TMEM59, EDIL3, SEMA6D, MYL6, F2RL2, ANXA3, LRRC1, GOLGA4, LIMCH1, TST, TMOD1, ATXN2, SLC1A1, BLVRB, MT-ND4, CUX1, TMEM238, CTSH, S100A2, TEAD1, RTKN2, CGN, OSGIN2, DSP, CDH1, MYH14, AHNAK, CAVIN2, MPZL2, BCAM, SERPINE1, DSC2, STXBP2, EPCAM, PRDX6, B3GNT8, CXADR, PPP1CB, SELENBP1, TGFB2, PDPN, PRR15L, BSG, PPP1R9A, POR, BACE2, REEP5, LRRFIP1, FLNA, CTNNA1, TNS1, FAM234A, MYO9A, MBOAT1, EMP2, CRYL1, PARD6B, GPM6A, SULT1A1, PTPRF, SPINT2, ZKSCAN1, EZR, PON2, DSG2, GJA1, SAMD12, SYPL1, NDRG2, SCEL, NFYC, FXYD6, PAWR, DDX47, VEGFA, DTNA, CLDN7, CALM2, GALNT18, TPPP3, PTTG1IP, S100A10, INHA, RALBP1, LMO7, FADS3, PLEKHB1, CLDN18, APBB2, SELENOW, FHL2, LAMA5, CXCL17, NKX2-1, CLTB, YPEL3, SECISBP2L, TSPAN15, FGFR1, POGLUT3, PDLIM2, WNK1, AGRN, MARVELD2, ATP11A, TNS3, FZD2, FLRT3, ANO1, PRDX5, GSTA1, CYB5A, PHACTR2, CD59, PLCE1, ARHGEF26, NTAQ1, MYOF, SLC34A2, SEMA3B, SCNN1B, MBTPS1, HSD17B11, CD164, CTTNBP2NL, EPB41L5, TSTD1, CCN1, HOPX, ITGB6, GPRC5A, EPHX1, CADM1, CBY1, MIF, FERMT2, PALM2AKAP2, ITGB4, SMAP1, CD9, SLC25A24, MYL12B, LPIN2, LGALS3, DSTN, NFE2L1, MINDY2, AQP5, N4BP2L1, KRTCAP3, PRKCZ, VAMP8, SYNE2, MACF1, MAL2, SPOCK2, ADAM10, ATP13A3, PHACTR1, PLS3, OCLN, GLRX5, PMP22, STX7, HSD17B13, EXO5, MGST1, ITGB1, PI4KA, NDFIP2, KPNA3, KRT19, KLF5, TLCD1, CAV1, FOXA2, IRX1, LOXL3, RAB25, TM7SF2, SGMS2, RAB11FIP2, TP53BP2, ALCAM, GSTT2B, ALDH1A1, PRSS8, IDI1, CLIC5, ADM, USP4, PTGR1, CAPN2, PRSS22, NOXO1, CNN2, MISP3, CCDC6, S100A11, CGNL1, OSBPL3, KIF1C, TMEM125, SPTBN1, WWC2, PALS1, LAMA3, DIAPH1, CAV2, ALDH2, TWSG1, AOX1, ASAH1, UTRN, DPEP1, SLC26A2, TMEM65, PHLDA1, PERP, NECTIN3, EPB41L1, KRT18, PPL, LAMB3, CC2D1B, SNX4, ANKRD29, NBEAL1, BICD1, PTPRE, PRSS35, RHOBTB3, KRT8, NPNT, RAB21, TXN, MAGI3, FDX1, ID2, DMD, GSK3B, WFDC2, CAPNS1, CMBL, MAGI1, SUN1, MME, APLP2, TMEM64, CYSTM1, COL4A4, LGMN, SEMA3E, SFTA2, NEBL, KRT7, ANXA2, ANXA1, SMC6, TACSTD2

Column: 10020_2025_1266_MOESM5_ESM.xlsx-cluster3-gene
Genes (180): SEC14L2, NAPSA, CDS1, SPINT2, CUTA, HIGD2A, CCDC190, PDGFD, GSTK1, IRX5, TMEM97, PLA2G10, ELAPOR1, CLTB, EPCAM, FTL, SFTPB, SDC4, SSR3, MECOM, FGFR2, ANK3, TST, ALDH1A1, NPC2, WASHC3, CLDN7, ANO1, NT5E, MID1IP1, DOK4, MYH14, PRSS8, CPM, RNASE4, ATP1A1, SSR2, PRDX1, PRRG1, TMEM50B, CD24, HYI, LGALS3, ERRFI1, LTA4H, DSTN, KRTCAP3, KCNN3, PRSS22, SLC12A2, PODN, NOL10, FABP3, GPRC5A, LRRK2, S100A2, SQLE, TMEM163, PLCXD1, PTPN13, COL4A4, PDPN, SFTA2, KCNJ15, SYTL2, MUC15, EPDR1, ALAS1, TMEM229B, RNF145, ATP6V1C2, DBI, GALNT5, MITF, RASEF, TMEM238, FBP1, CDH1, ATP1B1, HHIP, CLDN4, SFTPA1, EML4, NECTIN2, ASAH1, GSS, PKDCC, HSDL2, MT-ATP6, ELF3, ETV5, ZDHHC3, ABHD3, C5, MAL2, CXADR, KRT8, VMO1, GLRX5, CALM3, ACSL5, ACSS2, NEBL, PGLS, ATP5MC2, PHYH, SMPD2, GSTT2B, HPN, IRX1, KRT18, PARD6B, ST6GALNAC4, SLC16A6, CLTA, WIPI1, CARS2, MME, ALCAM, RAB25, SLC39A8, GPX1, TLCD2, ANXA1, FRRS1L, KRTCAP2, SMIM5, PEBP4, ACSL6, AVPI1, AP1M2, SSR4, AREG, AGPAT2, CTSZ, IRX3, FABP5, CTSH, CLDN3, MT-ND4, KRT7, MGST1, FMO2, PRR15L, DRAM1, TFF2, CERS2, P4HB, MUC1, SFTPD, SLC22A31, MPZL2, PLEKHB1, NOXO1, MATN4, PON3, SNX4, WFDC2, MBIP, NUPR1, SLC34A2, TMEM256, NPNT, EIF2AK4, CCDC141, SERP1, RACK1, PRDX5, TMEM243, SFTPC, MAP7, CAT, BLVRB, TSTD1, CLDN18, S100G, LAMP3, GSTA1, NKX2-1, INSIG1

Column: 10020_2025_1266_MOESM5_ESM.xlsx-cluster3-genes_no_LOC
Genes (196): PTPN13, PRR15L, ABHD3, TMEM238, NPC2, SLC39A8, FTL, MATN4, MGST1, TMEM97, KRT18, CCDC141, RASEF, CLTB, SNX4, SULT1A1, ERRFI1, WFDC2, ACSS2, NUPR1, MTARC2, CALM3, ELF3, MYH14, LAMP3, GSTA1, KRT8, RNF145, CDS1, CTSZ, SLC22A31, ANXA1, PRRG1, MUC1, ELAPOR1, AP1M2, ANK3, ATP5F1E, PLCXD1, EPDR1, ATP6V1C2, HYI, AREG, P4HB, SSR2, SFTPD, SMIM5, SMPD2, MT-ND4, CUTA, SFTA2, CLDN18, MID1IP1, SPINT2, GSTT2B, SFTPB, NKX2-1, FABP5, SEC14L2, MECOM, CARS2, CAT, CTSH, ACSL6, NPNT, PARD6B, H2AJ, KRTCAP3, SERP1, PODN, SDC4, CLDN3, BLVRB, PRDX5, TMEM256, ALAS1, RAB3D, PGLS, GNAS, CD24, GPX1, CYP4V2, DOK4, CXADR, PKDCC, S100G, AGPAT2, PON3, EPCAM, TLCD2, KCNJ15, COL4A4, MITF, CLDN4, WASHC3, IRX3, NAPSA, ATP1A1, HHIP, TMEM229B, CLDN7, GPRC5A, PLEKHB1, SYTL2, PDGFD, PRDX1, ATP5MC2, NOL10, RPL27A, PRSS8, DSTN, SFTPC, NT5E, MAP7, RPLP1, KRTCAP2, DDT, PPP1R14C, MME, CDH1, PLA2G10, IRX5, ANO1, TSTD1, IRX1, EIF2AK4, CCDC190, VMO1, SFTPA1, CERS2, CPM, NEBL, ACSL5, WIPI1, INSIG1, SSR4, SQLE, HSDL2, RNASE4, RACK1, RAB25, TFF2, SSR3, FGFR2, TMEM243, LGALS3, C5, ETV5, MT-ATP6, ALDH1A1, ATP1B1, PRSS22, NOXO1, MPZL2, PEBP4, AVPI1, SLC12A2, TMEM50B, GSTK1, GALNT5, KRT19, MBIP, ZDHHC3, ST6GALNAC4, FRRS1L, SLC34A2, FBP1, TST, GSS, S100A2, EML4, FMO2, HPN, LRRK2, TMEM163, PHYH, KCNN3, ALCAM, BCAM, DBI, KRT7, HIGD2A, LTA4H, SYT15, MAL2, FABP3, NECTIN2, CLTA, GLRX5, CXCL17, MUC15, DRAM1, PDPN, ASAH1, SLC16A6, CD46

Column: 10020_2025_1266_MOESM5_ESM.xlsx-cluster4-gene
Genes (119): DCN, CAMK2N1, RBP4, FKBP5, LIMS1, ADAMTS2, REV3L, MMP23B, CDH11, GYG1, PLXDC2, DKK3, SPPL2A, COL1A2, TMEM119, ZYX, PPP1R14A, APOE, PHEX, ITGA8, SPON1, EPHX1, COL13A1, ECM2, C7, SVEP1, MXRA7, COL5A2, ELN, LOXL1, PLPP3, PCOLCE2, MGP, ROBO2, REM1, MACF1, NEXN, GLCE, LIMCH1, SLIT3, ANGPT1, NPNT, ITIH5, FIBIN, NID1, ST3GAL4, COL1A1, LAMB1, GSTM3, FSTL1, NID2, CALD1, AOX1, PKIG, SPARC, WASF3, GSN, APOC2, TCF21, SELENOP, FGF7, FBN1, FHOD1, HTRA4, PHACTR2, LAPTM4A, EDNRA, VEGFD, COL14A1, F2R, ADAM9, CA3, RNF112, COL6A1, TFPI2, PID1, MYH10, PLAC9, COL6A2, COL4A5, ASPN, COL6A3, MEOX2, SERF2, PCOLCE, TIMP2, YPEL5, TIPE3, KCNJ8, BGN, LAMC1, GPC3, COLEC12, PTPRD, DHRS7, LBH, AP2S1, TGM2, TNS1, SPOCK1, IGF2, SELENBP1, OGN, IGFBP2, FN1, RGCC, COL3A1, CCDC80, ALDH1A1, S100A16, MFAP4, FHL1, S100A13, ANTXR1, GPM6B, NUPR1, CFH, LAMA4, GPX3

Column: 10020_2025_1266_MOESM5_ESM.xlsx-cluster4-genes_no_LOC
Genes (125): ITIH5, ADAM9, PLAC9, RPS28, PPP1R14A, LIMCH1, IGF2, RNF112, TIPE3, ASPN, NUPR1, LAMB1, EDNRA, SERF2, COL13A1, TCF21, ZYX, REM1, ELN, LAMA4, MEOX2, ROBO2, APOE, GSTM1, HTRA4, SELENBP1, WASF3, APOC2, NID1, SPARC, TMEM119, COL4A5, ECM2, PKIG, ALDH1A1, ANTXR1, COL6A3, MACF1, PCOLCE, CALD1, GLCE, LY75, PHACTR2, LBH, YPEL5, COL5A2, LIMS1, FHOD1, GPC3, FBN1, COL6A2, PTPRD, GPX3, COLEC12, SLIT3, MXRA7, MFAP4, AOX1, ST3GAL4, COL1A1, MGP, ANGPT1, TNS1, DKK3, S100A13, CNN2, REV3L, ITGA8, SPOCK1, CFHR3, GSN, CFH, TFPI2, GPM6B, BGN, SELENOP, PHEX, FSTL1, CDH11, F2R, NID2, C7, DHRS7, SVEP1, NPNT, FN1, CA3, KCNJ8, S100A16, OGN, LAPTM4A, TGM2, IGFBP2, MMP23B, PCOLCE2, FHL1, FKBP5, COL1A2, VEGFD, DCN, COL14A1, SULT1A1, TIMP2, AP2S1, GSTM3, EPHX1, ADAMTS2, LOXL1, PID1, MYH10, RBP4, LAMC1, GYG1, SPON1, NEXN, PLPP3, SPPL2A, RGCC, FIBIN, FGF7, PLXDC2, CAMK2N1, COL6A1, COL3A1, CCDC80

Column: 10020_2025_1266_MOESM5_ESM.xlsx-cluster5-gene
Genes (115): PDLIM7, HYPK, CSRP2, UQCRH, APOE, PPP1R12A, TAGLN, PSMD1, SLC25A4, SLC25A3, PARM1, BGN, FTH1, TCAP, SYNPO2, LAMA4, RCAN2, LGALS1, COL4A1, NEXN, PMEPA1, PTN, SMARCD3, LAPTM4A, GLIPR2, FLNA, CKB, CST3, JUNB, SYTL2, NOTCH3, GUCY1B1, TPM2, KCNMB1, FOS, SDC4, ARHGAP10, DBNDD2, COL18A1, PDLIM5, MYH11, CPE, CRYAB, MGP, ACTG2, ACTN1, FILIP1, PPP1R14A, ITGA7, KCNA5, NIBAN1, SPARC, COL8A1, EDNRA, PRKG1, ZFHX3, HEYL, MEF2C, BTG2, LHFPL6, SMTN, MFGE8, DES, SLIT3, PLN, IRAG1, MSRB3, TLN1, ELN, SDC2, TUBB6, PKIG, MAP1B, DSTN, ACTA2, WFDC1, MYLK, MYL6, NACA, CNN1, HSPB1, CALD1, CASK, GCSH, CCDC3, ISCU, MUSTN1, SEMA5A, ZEB2, COL4A5, SLC8A1, IGFBP5, ID4, CAVIN3, LPP, CAPN12, SH3BGR, CXCL12, SEPTIN4, EFHD1, TIMP1, CLIC4, ADIRF, NET1, RAMP1, RARRES2, PRRX2, AXL, S100A13, IGFBP7, MAPRE2, SERPING1, GUCY1A1, CHCHD10, TPM1

Column: 10020_2025_1266_MOESM5_ESM.xlsx-cluster5-genes_no_LOC
Genes (121): FLNA, ACTG2, MYLK, GUCY1A1, SH3BGR, FXYD1, CRYAB, SERPING1, SLC25A3, ID4, MYL6, TPM1, SMTN, IGFBP7, ACTA2, PARM1, PTN, SLC8A1, MGP, EFHD1, SMARCD3, BTG2, ITGA7, PRRX2, SLIT3, LHFPL6, EDNRA, APOE, COL4A5, NEXN, COL4A1, CPE, KCNMB1, DSTN, MFGE8, SPARC, BGN, MSRB3, RPL27A, FILIP1, MYH11, TPM2, CAVIN3, DES, LGALS1, SEMA5A, SYTL2, ZEB2, SYNPO2, MEF2C, UQCRH, LAPTM4A, CALD1, PPP1R12A, CASK, SDC4, ARHGAP10, GUCY1B1, COL8A1, TUBB6, NIBAN1, LAMA4, JUNB, FOS, IRAG1, ISCU, PKIG, PPIA, PRKG1, SEPTIN4, FTH1, MUSTN1, PMEPA1, CLIC4, CNN1, CHCHD10, CST3, TLN1, AXL, RCAN2, MAPRE2, GLIPR2, TCAP, KCNA5, PLN, ZFHX3, GCSH, ADIRF, HYPK, DBNDD2, COL18A1, RAMP1, COX4I2, SLC25A4, COX7A1, RARRES2, CXCL12, PDLIM7, PPP1R14A, NACA, LPP, TAGLN, PSMD1, NOTCH3, CCDC3, CSRP2, HSPB1, PDLIM5, HEYL, ACTN1, CKB, WFDC1, CAPN12, TIMP1, ELN, IGFBP5, NET1, MAP1B, MAP3K20, SDC2, S100A13

Column: 10020_2025_1266_MOESM5_ESM.xlsx-cluster6-gene
Genes (264): CAP1, MKNK1, RASGEF1B, R3HDM4, SLC2A3, EVI2B, TNIP1, ELOVL5, MCL1, ETS2, PTP4A2, MARCKSL1, MOB1A, KLF6, PRDM1, SLC40A1, IGSF6, CSF1, KMT2E, RHOG, PDE4B, HIF1A, RHOH, DUSP6, UPP1, CTSZ, CXCR1, CD53, NRIP1, SH3BGRL, GCA, CLEC4D, TNF, CDS2, SERPINB1, DMXL2, MCEMP1, DAZAP2, NFKB1, MS4A8, ICAM3, ANKRD12, FCER1G, S100A9, F5, SRGN, ADGRE1, IFITM3, HSP90AA1, CXCL8, IL1A, IL2RG, SPI1, PARVG, NFAT5, ACOD1, TANK, CLEC5A, SKAP2, LST1, LAPTM5, PTPRC, CREM, PTPRJ, NFKBIA, KLHL8, ZC3H12A, LCP1, ST3GAL6, CSTB, LMNB1, PLAUR, ARG2, IL1RN, REL, METRNL, BLTP3B, MXD1, LYST, GPSM3, TNFRSF1B, CYTIP, CSRNP1, EMP3, SORL1, TARS1, RAC2, PYGL, TLN1, BIN2, GNB1, UCP2, CPD, G0S2, NADK, EFHD2, TSPO, SUSD3, UBC, LDHA, CXCR2, NCF4, CCPG1, HCK, LCP2, CD68, CD24, CLEC4A, TGFBI, CYRIB, FGR, ARPC1B, RAB31, FCN1, RNF19A, TAGAP, GAPDH, PELI1, ARPC2, TUT7, RBPJ, RGS18, TYROBP, PDXK, ABHD2, OXSR1, ATP6AP1, CFP, RSPRY1, GPX1, ALOX5AP, SLAMF6, STX11, RASA2, TMEM154, CYBB, OAZ1, NFKBIZ, PNP, ELF1, ANXA1, GMFG, PNRC1, NFKB2, ANKRD22, FKBP11, MAPK6, ITGB7, BASP1, PTX3, PIK3AP1, EEPD1, CSF3R, NIN, FGD4, VASP, SGK1, NFAM1, DIAPH1, ACTG1, SLC2A6, SDS, WIPF1, S100A11, LGALS3, GSAP, S100A8, APBB1IP, TMEM164, EMB, GYG1, RNF149, UBB, MB21D2, BIRC3, IL1B, ELL, SIRPA, IL6R, CLEC2D, BCL2L15, CYLD, ME2, ANTXR2, PTPN6, P2RY13, ARPC5, C5AR1, SDCBP, HMGB2, ACTR3, FEM1C, ACTR2, PMAIP1, ZYX, DENND4A, LYN, CD37, PLEK, RAB8B, TNFAIP3, IL4R, HK3, STK38, COTL1, PIK3CD, IFNGR2, IL1R2, SAT1, VNN2, NCF1, MCTP2, NFKBID, NCAPD2, MAP3K8, HCLS1, ALDOA, ARHGEF2, GRN, CYRIA, ATP2A2, RIPOR2, GSR, SESN2, PSTPIP1, GPR84, MARCKS, CHI3L1, NCF2, IQGAP1, TLR2, ZC3H12C, SAMSN1, N4BP1, BACH1, TNFAIP8, JMJD1C, PICALM, WAS, CORO1C, LIMK2, TCN1, TNNI2, EIF4E3, SOD2, GLIPR2, NIBAN1, ALPL, ARHGDIB, ADGRE5, CD44, PTBP3, SEMA4D, FYB1, SELPLG, PSTPIP2, PTPN1, CORO1A, CD55, PGD, MEFV, TLR4, TNFAIP6, UBAP1

Column: 10020_2025_1266_MOESM5_ESM.xlsx-cluster6-genes_no_LOC
Genes (278): MKNK1, RBPJ, EMB, TLR4, TGFBI, SAT1, GSAP, TANK, S100A11, PLEKHO2, CFP, PNRC1, NFAM1, OAZ1, GNB1, S100A12, FEM1C, CTSZ, NCF4, RAC2, BASP1, HK3, SLAMF6, TMEM164, S100A9, TNFAIP3, DUSP6, DENND4A, UBAP1, CREM, PELI1, HIF1A, CXCL8, MCTP2, SAMSN1, CD53, ACTR3, ELF1, CHI3L1, MEFV, CD37, GLIPR2, BACH1, MS4A8, TNFRSF1B, CYBA, TLR2, NFKB2, NFAT5, COTL1, SUSD3, NIN, ST3GAL6, JMJD1C, ARHGDIB, SOD2, MARCKSL1, HCLS1, PRDM1, ANKRD12, STX11, NFKBID, NCF1, MB21D2, DMXL2, CYTIP, VASP, GRN, RIPOR2, PTPRC, CLEC4D, GPX1, ETS2, LCP2, N4BP1, ADGRE1, SLC40A1, F5, APBB1IP, LYN, KMT2E, C5AR1, ALPL, PTPN6, ANXA1, BLTP3B, SIGLEC14, TLN1, CCL3, PDE4B, PARVG, RHOG, LIMK2, ATP6AP1, MCL1, TUT7, UCP2, ACOD1, TNNI2, SERPINB1, CCPG1, LMNB1, RNF149, NFKBIZ, TAGAP, ZC3H12A, TSPO, METRNL, CD44, SLC2A6, MCEMP1, TYROBP, PTP4A2, GPR84, NRIP1, IFITM3, EVI2B, SRGN, ELL, GSR, LGALS3, CSF3R, IL1RN, GYG1, RSPRY1, CD55, SIRPA, CPD, PGD, PLAUR, ME2, DIAPH1, WIPF1, CSTB, CAP1, FGR, IQGAP1, CYBB, CORO1A, NIBAN1, PARP6, TCN1, UPP1, CCL15, TNF, HMGB2, PSTPIP1, CDS2, EEPD1, SORL1, ITGB7, ATP2A2, RGS18, EFHD2, SELPLG, BIRC3, CD24, MAP3K8, ARPC1B, CYRIB, IFNGR2, IL1A, HCK, ALDOA, TNIP1, RASGEF1B, KLF6, NCF2, IFITM1, ZYX, MAPK6, SGK1, FCER1G, RIDA, ELOVL5, EMP3, EIF4E3, FYB1, NR1I4, TARS1, IL6R, PNP, SDS, RNF19A, WAS, R3HDM4, ANKRD22, PTBP3, ICAM3, UBC, IGSF6, CORO1C, PICALM, ABHD2, SDCBP, IL2RG, PIK3AP1, ANTXR2, CSRNP1, S100A8, CD68, CLEC4A, GCA, PSTPIP2, GPSM3, LYST, CSF1, HSP90AA1, LCP1, TNFAIP8, SAMD9, ALOX5AP, TNFAIP6, ACTR2, MARCKS, PLEK, RASA2, CLEC2D, CLEC5A, GNG2, SLC2A3, SH3BGRL, LST1, ARPC2, ACTG1, PTPRJ, CCR1, ZC3H12C, GMFG, SESN2, PMAIP1, G0S2, REL, BIN2, UBB, ADGRE5, KLHL8, VNN2, SPI1, PIK3CD, FKBP11, SEMA4D, PTPN1, CSF2RA, IL4R, CYLD, IL1R2, TMEM154, ARHGEF2, STK38, CXCR2, DAZAP2, NCAPD2, CYRIA, NADK, ARPC5, OXSR1, NFKBIA, MOB1A, RHOH, FGD4, GAPDH, ARG2, LDHA, BCL2L15, MXD1, LAPTM5, RAB8B, PTX3, SKAP2, NFKB1, FCN1, PDXK, RAB31, IL1B, PYGL, P2RY13, CXCR1

Column: 10020_2025_1266_MOESM5_ESM.xlsx-cluster7-gene
Genes (68): MGST1, ATP6V1C2, SDC4, SCGB1A1, TFF3, CLDN10, MME, EHF, GPRC5A, ALAS1, CDO1, TST, MPZL2, NIBAN1, PERP, SFTPB, PDZK1IP1, PABPC1, FTL, SFTA2, SCGB3A2, PON3, GMNN, MAL2, ELF3, HERPUD1, MIF, KLF5, KRT7, KRT18, KNG1, AQP4, TSTD1, CD24, SPINT2, FMO2, NPC2, MECOM, WFDC2, MUC1, HSP90AB1, VMO1, S100A2, MET, CLDN3, RAB25, SERP1, EPCAM, CLDN7, SFTPD, BMP3, FXYD3, TACSTD2, CLDN4, PRDX1, DSTN, DSP, CDH1, PRSS22, KRT8, NFE2L3, SAT1, SOX2, CDC42EP5, PTPN13, ATP5MC2, PLPP2, SSR4

Column: 10020_2025_1266_MOESM5_ESM.xlsx-cluster7-genes_no_LOC
Genes (75): CLDN4, PTPN13, SPINT2, ALAS1, WFDC2, S100A2, PABPC1, FMO2, CDO1, NIBAN1, CLDN10, MME, KRT8, HERPUD1, NPC2, TST, MECOM, ATP6V1C2, KRT19, BMP3, CLDN3, SSR4, RAB25, HSP90AB1, SCGB3A2, LGALS9, FXYD3, KLF5, SFTPD, GMNN, PLPP2, AQP4, SERP1, SCGB1A1, ELF3, TSTD1, CXCL17, MUC1, VMO1, MIF, RPL27A, CD24, KRT18, PERP, EHF, PON3, SFTPB, TACSTD2, CDC42EP5, SDC4, SFTA2, DSP, CDH1, KRT7, MET, CLU, KNG1, SCGB2A2, PRSS22, NFE2L3, EPCAM, CLDN7, FTL, TMT1A, PRDX1, MPZL2, ATP5MC2, DSTN, MAL2, TFF3, GPRC5A, SAT1, SOX2, MGST1, PDZK1IP1

Column: 10020_2025_1266_MOESM5_ESM.xlsx-cluster8-gene
Genes (125): HMGB2, PTPRCAP, ZC3H10, DUSP2, CD53, B2M, SAP18, UXT, IL7R, TPT1, STK17B, DDX5, BIRC3, CHD2, REL, PTPN18, BACH2, RACK1, UBB, EIF3G, LDHA, PSMG4, EIF3E, PNRC1, IL2RG, EEF1B2, RNF144A, GMFG, KLF13, PARVG, DDX21, ARPC1B, SYTL3, GPR183, EIF3K, UBE2B, TAGAP, RBM3, SKAP1, SLC2A3, PSMB9, GPX1, KCTD12, SLC25A3, SUB1, HSPD1, SELL, RUNX3, PSTPIP1, MAP1LC3A, TAF1D, LIMD2, CXCR4, NACA, MT-ND3, EIF1, TOMM20, SAMSN1, SSR4, UBN1, CD3E, RGS2, TRA2B, IFI16, FAM107B, ELF1, RIPOR2, EEF1A1, SATB1, IQCN, HNRNPDL, HSP90AB1, PTPRC, GPSM3, TPM3, EZR, PLAC8, ODC1, CNOT6L, LAPTM5, PABPC1, ARHGDIB, CREM, ZC3HAV1, GPR171, CD7, GIMAP1, CD3D, TNFAIP3, PSMB8, HCST, BTG1, CD3G, SETX, UQCRH, EIF4A1, H3-3B, FYB1, ATP5MG, RAC2, SEPTIN6, RGS1, BCLAF1, CNBP, PDE3B, LTB, UGCG, NR4A2, SSH2, SRGN, LCP1, SRSF5, SLA, EIF3H, ATP5MC2, SNURF, CORO1A, ARPC2, STMN1, NUCLEOLIN, CD79A, ETS1, EEF1G, H3-3A, TNFRSF1B

Column: 10020_2025_1266_MOESM5_ESM.xlsx-cluster8-genes_no_LOC
Genes (142): GIMAP5, HSP90AB1, IL2RG, SRGN, ZC3HAV1, SRSF5, DDX21, KCTD12, CD3E, TNFRSF1B, B2M, LAPTM5, ZC3H10, PTPRC, TRA2B, RPL27, REL, SKIC8, SAMSN1, PSMB9, UXT, ARHGDIB, RPL37A, EEF1A1, RPL39, SAP18, PSMG4, IFI16, PLAC8, GPX1, RGS2, CD3G, PTPN18, SYTL3, RPL17, IL7R, GPR183, UBE2B, ARPC1B, PSMB8, LIMD2, SNURF, SSH2, BCLAF1, SATB1, PPP1CC, PSTPIP1, HMGB2, SLC2A3, SSR4, UGCG, RACK1, LTB, EIF3K, BTG1, FAM107B, RPL27A, ATP5MG, RGS1, RIPOR2, SELL, CNBP, IQCN, IFITM1, CD53, EIF3G, STMN1, DDX5, SLA, RBM3, H2AZ2, NUCLEOLIN, BIRC3, TAGAP, RPL14, EIF4A1, GPSM3, RPS28, SKAP1, SELENOK, RPS15, H3-3A, BACH2, ETS1, GPR171, UBD, GIMAP1, SLC25A3, RPS23, H3-3B, RUNX3, CNOT6L, RPL35A, EIF3E, HNRNPDL, PARVG, MT-ND3, LDHA, EEF1G, ATP5MC2, PTPRCAP, MAP1LC3A, STK17B, ODC1, LCP1, CD7, TNFAIP3, PABPC1, DUSP2, CD3D, GMFG, ARPC2, EZR, EIF3H, NR4A2, SEPTIN6, UQCRH, TPM3, PDE3B, TAF1D, CXCR4, UBB, SUB1, CREM, HCST, ELF1, TPT1, FYB1, RAC2, CORO1A, HSPD1, TOMM20, SETX, KLF13, EEF1B2, UBN1, NACA, EIF1, CD79A, RNF144A, CHD2, PNRC1

Column: 10020_2025_1266_MOESM5_ESM.xlsx-cluster9-gene
Genes (107): KDELR2, COL3A1, FSTL1, FN1, COL1A1, PRDX4, FBN1, VCAN, GPX8, RCN1, BICC1, MMP23B, RCN3, PRRX1, LOX, CCDC80, DLK1, MFAP2, CFH, ARHGAP10, NUPR1, CAMK2N1, ECM2, SERPINF1, C1S, GPX7, MEDAG, SERPINH1, FAP, TNXB, PI16, FKBP7, MCFD2, IER3, C1QTNF7, LAPTM4A, PDGFRL, CA3, COL5A2, MGP, FBLN1, DPT, COL1A2, ELN, TCF21, FKBP11, PLPP1, FGL2, OAF, TMEM45A, LGALS1, RRBP1, IGF2, TIMP1, SEC61B, RBP4, COLEC12, TFPI2, SPARC, GPX3, MXRA8, PMEPA1, FTH1, EMP3, COL6A1, DAB2, COL6A2, DHRS7, PCOLCE2, LUM, CAPN6, PPIB, SERPING1, BGN, CST3, PLPP3, FHL1, IGFBP5, PPIC, FAM114A1, PRRX2, PTN, OGN, GPC3, COL14A1, COL6A3, CDH11, FBLN5, PCOLCE, GSN, TIMP2, ITIH5, KDELR3, IGFBP7, IGFBP6, MFAP5, CTSK, ITM2B, DCN, CKAP4, PLAC9, RABAC1, APOE, GLIPR2, PLXDC2, P4HB, EEF1B2

Column: 10020_2025_1266_MOESM5_ESM.xlsx-cluster9-genes_no_LOC
Genes (112): PRRX1, TIMP2, GSN, SERPING1, CKAP4, IER3, PLPP3, COL5A2, MFAP5, DPT, PI16, CA3, RRBP1, GPX8, TCF21, BGN, FTH1, MMP23B, COL3A1, CFHR3, OGN, PCOLCE2, CFH, ARHGAP10, PPIB, MEDAG, LOX, FGL2, COL1A1, C4A, SERPINH1, PTN, ELN, RCN3, FBN1, CDH11, VCAN, TMEM45A, CCDC80, EEF1B2, PRDX4, DAB2, C1S, C1R, FKBP7, IGFBP6, PCOLCE, CAPN6, MFAP2, GLIPR2, APOE, LUM, GPX3, LGALS1, ITIH5, DHRS7, LAPTM4A, IGF2, SERPINF1, GPX7, BICC1, CST3, FSTL1, SELENOM, EMP3, DLK1, TFPI2, SEC61G, C1QTNF7, MGP, PLAC9, COLEC12, PMEPA1, FAM114A1, TNXB, COL6A3, COL6A1, ITM2B, FAP, RCN1, DCN, FKBP11, FBLN1, IGFBP5, PLPP1, MXRA8, COL6A2, CAMK2N1, CTSK, KDELR3, SPARC, PLXDC2, TIMP1, COL1A2, COL14A1, RBP4, OAF, GPC3, PPIC, MCFD2, SEC61B, NUPR1, FN1, PDGFRL, IGFBP7, ECM2, P4HB, FHL1, RABAC1, KDELR2, FBLN5, PRRX2

Column: 10020_2025_1266_MOESM5_ESM.xlsx-cluster10-gene
Genes (262): CTSB, EPSTI1, C5AR1, PDXK, CD86, ITGB2, CAPZA1, PARVG, IL6R, TAGAP, FCGR3A, PTPRJ, HEBP1, SLC1A5, CKB, CYBB, UCP2, CD74, CORO1A, TLR2, ARL11, MS4A8, NRROS, PGD, EMILIN2, LST1, IRF5, TNIP1, MAN2B1, SDCBP, NFKBID, AMDHD2, IL1A, SOD2, MYO1G, CFD, CD44, RAB8B, LDHA, BCL2L15, TNF, ZEB2, METRNL, KCTD12, LRRC25, NCF2, PRR13, MILR1, CTSA, BCL2L11, CD55, SAT1, GAPDH, ARPC2, TNFAIP3, RHOQ, ACTR3, GPR183, VAV3, CMTM7, CD37, AIF1, LCP1, TNFRSF1B, CXCR4, SMAP2, WIPF1, ENO1, TKT, IFI16, TIPE2, SLC2A6, PPT1, PFN1, PPIF, SLC11A1, CTSC, JPT1, BASP1, PLEK, SLC6A6, DNASE2, FTH1, LY96, ASRGL1, FTL, ATP6V1E1, ST8SIA4, FGR, TIMP2, RUNX1, BIN2, PTGER4, NLRP3, PMAIP1, CLEC4A, RETN, PLBD1, DOCK10, NIBAN1, IL1RN, CD53, IL4R, PDE4B, PIK3R1, TPM3, COTL1, IFNGR2, SYNGR2, PTPN1, LITAF, GPSM3, PSMB8, STX11, SNX10, PTPN18, ATG3, VCAN, BCL2A1, NFKB1, UNC119, PTP4A2, CXCL8, HSPA8, TARS1, PABPC1, MRC1, PIK3AP1, PLIN2, FXYD5, EMP3, RAB32, SLC43A3, IRF8, UPP1, CSTB, GPX1, EFHD2, MAPKAPK2, CHI3L1, CTSZ, SUSD3, HILPDA, MAPK6, PGK1, NCF4, ALOX5AP, ARPC5, SCPEP1, S100A9, LAT2, HSPD1, MSR1, CSF1R, KYNU, CYRIB, PSTPIP1, CD83, TNFAIP8, ARG2, FNIP1, RHOG, SYK, DOCK2, TYROBP, OAZ1, HMOX1, BTK, RAP1B, DUSP2, LCP2, ARPC3, RGS19, HSPA5, PSAP, ATP6V1F, SLC15A3, TNFSF9, MAFB, PTPN6, NFKBIZ, WAS, ICAM3, NFAM1, F13A1, MYO1F, TLR4, SAMHD1, IL2RG, PTPRC, MAPRE1, EDEM1, CTSS, EVI2B, SAMSN1, CREG1, LGALS1, NCKAP1L, CD68, STK10, IQGAP2, RAC2, ARHGAP30, SOAT1, PSMB9, LGMN, EIF4A1, LIPA, HSPH1, LYN, REL, GRB2, LAPTM5, SSR4, BTG1, LGALS3, HCLS1, SRGN, NQO2, RASGEF1B, ARPC4, PICALM, SPI1, IFI30, HSP90AA1, PLAUR, TFEC, SGK1, CFP, FERMT3, LY86, FCER1G, RAP2B, DENND4A, NFKBIA, BIRC3, IRAK2, ARPC1B, HK3, CLEC4D, TCIRG1, S100A4, CSK, CACYBP, APBB1IP, FYB1, GMFG, MAP3K2, MOB1A, ATP6V0B, GRN, HCK, B2M, NAAA, DUSP6, SDS, PRELID1, SIRPA, HERPUD1, RGS10, TIPARP, CAPG
